Paper: PMC4510440
Gene lists read by software from the paper's tables and supplementary files (Rummagene). Names were converted to human gene symbols, whatever the organism studied; row order is not kept.

Column: pone.0131248.s001.docx-0-Gene1
Caption: The data for epistasis analyses with P values< 0.05 are shown in **S1 Table**  SNP-SNP interactions.(DOCX)  Click here for additional data file
Genes (16): IL26, IL6, IL22, IL5, IL17A, STAT1, STAT4, IL10, STAT3, IL13, IL9, IL31, STAT6, GATA3, IL2, IL4

Column: pone.0131248.s001.docx-0-Gene2
Caption: The data for epistasis analyses with P values< 0.05 are shown in **S1 Table**  SNP-SNP interactions.(DOCX)  Click here for additional data file
Genes (17): IL5, IL26, IL6, GATA3, IL13, IL2, STAT3, STAT4, IL31, STAT1, IL9, IL17A, TBX21, IL10, IL22, STAT6, IL4
